Source: Rummagene, which extracts columns of genes from supplementary tables. Genes are given as human symbols even where the study used another organism, and not in the table's order.

Genes (37): DGKQ ZNF595 SLC49A3 FGFRL1 NSD2 GAK SPON2 SLBP RNF212 ZFYVE28 POLN TNIP2 IDUA CPLX1 TMEM175 LETM1 ATP5ME ASPNAT HAUS3 PCGF3 MAEA PDE6B MXD4 CTBP1 SLC26A1 TMEM129 ZNF732 PIGG FAM53A ZNF721 FGFR3 ZNF718 TACC3 FAM193A ZNF141 MYL5 RNF4
Column: 13577_2025_1292_MOESM1_ESM.pdf-4-Unnamed_0

Genes (40): S100P ZBTB49 PPP2R2C MRFAP1 TADA2B ABLIM2 LYAR MRFAP1L1 SLC75A1 CRMP1 SORCS2 MSX1 NOP14 MAN2B2 STK32B TBC1D14 LRPAP1 CYTL1 RGS12 ADRA2C WFS1 DOK7 AFAP1 HTRA3 CFAP184 STX18 HTT JAKMIP1 PSAPL1 ACOX3 EVC2 HGFAC EVC OTOP1 ADD1 GRK4 GRPEL1 SH3TC1 TMEM128 KIAA0232
Column: 13577_2025_1292_MOESM1_ESM.pdf-5-SH3BP2

Genes (40): KCNIP4 FAM184B CLNK CC2D2A DHX15 FGFBP1 USP17L2 LAP3 WDR1 BST1 FGFBP2 DRD5 DEFB131A CD38 HS3ST1 LCORL ZNF518B LDB2 SLC2A9 PPARGC1A CLRN2 CPEB2 BOD1L1 HMX1 RAB28 CCDC149 FBXL5 DCAF16 TAPT1 MED28 SOD3 PACRGL NKX3-2 NCAPG GBA3 PROM1 QDPR SLIT2 ADGRA3 C1QTNF7
Column: 13577_2025_1292_MOESM1_ESM.pdf-6-CPZ

Genes (10): CCKAR RBPJ PI4K2B SEPSECS ZCCHC4 TBC1D19 STIM2 SEL1L3 SLC34A2 ANAPC4
Column: 13577_2025_1292_MOESM1_ESM.pdf-7-LGI2

Paper: PMC12449351
